Paper: PMC7801528
Source: Rummagene, which extracts columns of genes from supplementary tables. Genes are given as human symbols even where the study used another organism, and not in the table's order.

Column: 41467_2020_20636_MOESM6_ESM.xlsx-Supplementary_Fig_4-Unnamed_6
Genes (6): CDC25B, CDC25C, CDK4, CDK5, CDKN1C, CDKN3

Column: 41467_2020_20636_MOESM6_ESM.xlsx-Supplementary_Fig_4-Unnamed_14
Genes (7): DLL1, FGFR3, FOXA2, FZD5, NEUROG3, NOX1, REG4
